Paper: PMC4091925
Gene lists read by software from the paper's tables and supplementary files (Rummagene). Names were converted to human gene symbols, whatever the organism studied; row order is not kept.

Column: v1.xml-Table_1-Gene_Symbol
Genes (5): G6PD MYF5 MYF6 MYOD1 MYOG
